Paper: PMC12715391
Gene lists read by software from the paper's tables and supplementary files (Rummagene). Names were converted to human gene symbols, whatever the organism studied; row order is not kept.

Column: CPD-32-2-143_SD1.pdf-4-gene_ids; CPD-32-2-143_SD1.pdf-4-gene__names
Genes (20): ACADM, ACADS, AGA, AKAP13, ALDH1A2, ARHGAP22, CPS1, DELE1, HYKK, OASL, PRKCA, RMDN1, SCD5, SERPINA1, SLC17A1, SLC22A4, SLCO1B1, TBX10, UNC93A, ZPR1

Column: CPD-32-2-143_SD1.pdf-5-gene_ids; CPD-32-2-143_SD1.pdf-5-gene__names
Genes (9): ARG1, ARHGEF3, GCDH, MARCHF8, PYROXD2, RECQL4, SLC22A1, SNX17, TTLL2
